Paper: PMC12758267 (part 1 of 2)
Gene lists read by software from the paper's tables and supplementary files (Rummagene). Names were converted to human gene symbols, whatever the organism studied; row order is not kept.

Column: KAUP_A_2580035_SM2592.xlsx-Table_S2A_UPS-Table_S2A_UPS_Disease-associated_genes
Genes (186): NFE2L2, FBXO38, TDP2, ARMC5, TECR, UBE2A, PRPF8, KATNB1, RNF212, PLAA, GAN, KLHL40, CHUK, RNF113A, SIK3, KCTD17, TNFAIP3, OSTM1, MID1, EED, DNAJB2, HUWE1, RNF6, SQSTM1, DDB2, CUL7, TBL1X, KLHL15, PCGF2, UFSP2, TRIP12, TRIM71, FBXO7, BAP1, TRAF7, ISG15, NSMCE2, RSPRY1, TRAF3, MARCHF6, SIK1, UBA5, HDAC6, PEX2, PSMD12, USP18, TBK1, USP45, UFM1, SACS, BARD1, MKRN3, HACE1, PSMB4, BRCA1, STAMBP, RC3H1, CCNF, DCAF8, RBM10, KLHL41, HECW2, MAGEL2, PSMB9, LZTR1, CUL3, TRIM32, MEFV, USP8, IRF2BPL, ANAPC1, KLHL10, UBE2T, POLH, XRCC4, UBE3A, FBXL3, POMP, ATXN3, PEX10, MID2, TECRL, VCP, SLX4, TRIP4, KLHL3, PEX12, UBR1, TRIM36, MYSM1, FBXL4, RNF216, RNF43, USP9X, POC1B, RAPSN, PSMA6, IKBKB, EWSR1, VHL, ASPSCR1, PML, EGR2, UBE3B, RFC1, CUL4B, YAP1, IKBKG, ATXN7, OTUD6B, IRF2BP2, IVNS1ABP, TRAIP, FAN1, SMN1, TRAF3IP2, UCHL1, HERC2, DCAF17, NGLY1, FUS, NHLRC1, DDRGK1, UBA1, TRIM2, ERCC8, PHIP, HERC1, CENPE, TOPORS, SUMO1, STUB1, RNF13, MARK3, MDM4, FBXW11, USP9Y, RNF170, RFWD3, MIB1, RCBTB1, CYLD, WDR26, ITCH, FBXO11, TRIM44, PSMB8, CREBBP, CPSF1, UBQLN2, RNF213, MDM2, USP27X, RHOBTB2, CBL, CRBN, LRSAM1, FBXO31, RNF139, RNF125, KLHL7, RLIM, SMARCAD1, MAP3K1, SPOP, XIAP, RANBP2, PAFAH1B1, RNF168, CISH, EIF2AK4, UFC1, TSFM, ASB10, TRIM37, NSMCE3, SPRTN, KLHL24, TAB2, OTULIN, VPS11, KBTBD13, RBCK1, NEDD4L, USP7, ALG13

Column: KAUP_A_2580035_SM2592.xlsx-Table_S2A_UPS-Unnamed_1
Genes (186): SLX4, TBL1X, TRAF3IP2, TNFAIP3, CENPE, HDAC6, STAMBP, TOPORS, UBQLN2, TAB2, PML, RNF125, DCAF17, RNF213, SMARCAD1, BAP1, POLH, TECRL, PRPF8, PAFAH1B1, RAPSN, LRSAM1, VCP, POC1B, MID2, IVNS1ABP, PEX2, UFC1, KLHL15, MARK3, CCNF, HERC1, CRBN, NEDD4L, ATXN7, ARMC5, UFSP2, SACS, ISG15, NFE2L2, OTULIN, IRF2BPL, TRAF3, FBXL3, CBL, TRAF7, TRIM44, ALG13, PEX10, MAGEL2, SPRTN, TBK1, SUMO1, HECW2, BRCA1, RCBTB1, RANBP2, KLHL40, USP9Y, STUB1, EIF2AK4, MEFV, MKRN3, PSMD12, NHLRC1, RNF216, USP9X, TECR, RNF113A, RHOBTB2, SPOP, USP18, RFC1, MIB1, XIAP, PLAA, UBA5, DNAJB2, RNF168, TRIM36, OSTM1, EGR2, TDP2, TRAIP, UBE3B, ASPSCR1, DDB2, TRIM37, RNF212, DDRGK1, KLHL24, GAN, ANAPC1, ASB10, TSFM, UBR1, UBA1, TRIP12, SIK1, PSMB8, RNF43, SIK3, MDM4, MID1, FBXW11, PHIP, IKBKB, RNF6, CREBBP, LZTR1, IRF2BP2, USP27X, HUWE1, IKBKG, RLIM, KATNB1, HACE1, OTUD6B, POMP, FBXO31, VHL, ATXN3, USP8, MYSM1, FBXO38, KBTBD13, FBXL4, SMN1, VPS11, RNF139, CHUK, TBCE, KLHL41, NGLY1, CUL4B, KLHL3, EED, WDR26, PSMB9, UCHL1, PSMB4, ITCH, DCAF8, FUS, TRIP4, BARD1, PCGF2, RNF13, RSPRY1, PEX12, RBM10, RC3H1, CPSF1, ERCC8, TRIM71, CUL7, KLHL10, NSMCE3, MDM2, KLHL7, MAP3K1, UBE2A, RBCK1, YAP1, USP45, CUL3, TRIM32, CYLD, UBE3A, RNF170, PSMA6, UFM1, CISH, RFWD3, EWSR1, FBXO11, KCTD17, FAN1, UBE2T, HERC2, SQSTM1, USP7, XRCC4, NSMCE2, TRIM2, FBXO7

Column: KAUP_A_2580035_SM2592.xlsx-Table_S2B_ALP-Table_S2B_ALP_Disease-associated_genes; KAUP_A_2580035_SM2592.xlsx-Table_S2B_ALP-Unnamed_1
Genes (292): C1QBP, NOD2, PRKACA, PRKAG2, ATL3, EIF2AK2, WDR81, ARSB, IKBKB, YAP1, ATP6AP1, DEPDC5, NFKB1, LEP, PRKAR1A, WDFY3, SAR1B, HDAC6, GLI1, MAPK8IP1, IGF1R, UBAP1, BSG, FBXO7, ATG16L1, EIF2AK3, UCHL1, CSNK1D, YY1, PRKCD, LAMP2, TUFM, RIGI, TPP1, LEPR, CTSK, ERBB2, PICALM, MAP2K2, GM2A, HEXA, FLCN, RUBCN, MTMR14, EPG5, USP8, PGK1, TRAPPC12, SQSTM1, WIPI2, OPA1, YWHAG, ATP13A2, MFN2, RELB, DNM2, TICAM1, EIF2AK4, ATP6V0A4, IRS1, MCOLN1, TSC1, GLB1, IRS2, PON2, MAP2K1, RNF216, TREM2, GALNS, KRAS, EXOC8, FYCO1, NEDD4L, CALM1, NPRL2, VAC14, PRKAG3, LMNB1, SEC23B, ARSG, CHUK, OPTN, PINK1, TECPR2, GNAI3, ATP6V0A2, PLA2G5, KPTN, LRRK2, CISD2, HYAL1, CTSC, PEX5, ATP6V1B2, WDR45B, ATG5, IDS, ATP6V1E1, PML, CHMP4B, EP300, FUCA1, ITPR1, IRF8, IRS4, GBA1, SREBF1, TCIRG1, HTT, PACS2, VPS33A, PIKFYVE, SRC, PRKD1, UFM1, HGSNAT, IL10RA, TAB2, GJA1, PPT1, MEFV, PIK3CA, CCDC88A, ASAH1, CLCN7, GAA, SMPD1, NFE2L2, NRAS, SHOC2, VAPB, ATXN3, GRN, LAMTOR2, TELO2, EEF1A2, KIF1B, SOX2, DCN, TBK1, SZT2, STS, NAA10, GLA, CTSF, AURKA, CDKN1B, MANBA, VPS13D, SEC24D, NAGLU, C19orf12, RAB33B, RIPK1, HEXB, SNX14, INPP5E, HRAS, RAB23, EZH2, ATF6, PRKACB, TP63, BAG3, ATM, ATP6V1B1, SBF2, TP53, PIK3R2, LIPA, HSPB8, VAMP2, C9orf72, VPS11, TPCN2, VPS37A, HAX1, MAP3K7, STK4, UFC1, NFKB2, IL13, CTSD, LRPPRC, LRSAM1, CSNK2B, STRADA, PLEKHM1, CTNNB1, RAB39B, HERC1, CHMP1A, MTOR, TMEM106B, HUWE1, IDUA, RAF1, ATP6AP2, DNM1L, FKBP5, PTPN22, GATA4, EGFR, ZFYVE26, NEU1, RETREG1, AGA, STUB1, CTSA, EXOC6B, PROM1, KAT8, MAPK1, GUSB, CDK5, EXOC7, VCP, ATP6V1A, NPC1, GFAP, ABHD5, DDRGK1, KDR, WDR45, WAC, IFNG, TSC2, GATA1, SIAE, ATAD3A, GLUD1, SEC23A, GALC, MYO6, PLAA, KAT5, IL6, MAN2B1, LPIN1, PRKACG, PLD3, NPRL3, NAGA, ACP5, PIK3CD, TRAPPC11, SPG11, RB1CC1, NR1H4, NFKBIA, TFE3, AKT1, LITAF, SLC25A4, CLN3, SEC31A, USP9X, HMOX1, CCL2, PTEN, RAC1, ARSA, CUL3, TRAPPC4, MID2, IGF1, CHMP2B, STAT3, SGSH, FIG4, IGBP1, TCF7L2, HTRA2, CSNK2A1, STAT1, GNS, STK11, OGT, PLD1, UBA5, RELA, TNFAIP3, ACBD5, CUL4B, PPP2CA, IKBKG, PIK3R1, EIF4G1, BCL2, FUS, DRAM2, SNAP29

Column: KAUP_A_2580035_SM2590.xlsx-Table_S1A_UPS-Table_S1A_Summary_of_expression_characteristics_of_UPS_genes
Genes (1178): EWSR1, FBXL13, OTUD5, WWP2, OTUD7B, MIDN, TEX13C, DDB2, JOSD2, TECRL, ZYG11A, FBXO5, SHPRH, RNF144B, NEDD4, KLHL10, SENP3, RNF170, TRIM64C, UBQLN1, PHRF1, UBE2T, MARK1, PSMD10, FBXL5, YOD1, CCNB1IP1, RBCK1, ASB6, WSB2, LONRF3, UBE4A, NEDD8, RSPRY1, PSMB8, SH3RF1, KLHL36, SEM1, FBXO47, UBXN10, CHUK, ERCC6L, CUEDC2, VPS41, OSTM1, HECTD3, DCAF4, DCAF11, RNF114, LRRC41, OBI1, UBA1, UBTD2, KBTBD6, DCAF5, KLHL7, NFE2L2, FBXW4, USP14, ASPSCR1, UBR5, UBQLN2, DTX3, COPS4, MSL2, UBR2, USP28, WDR5, NSFL1C, HECW1, DHX57, USP6, VCP, TRIM27, UBB, SHARPIN, RNF185, PPIL2, WDSUB1, PDZRN3, TRIM64B, UBE2D3, CBX4, PSMC4, UBE2D2, RNF169, TRIM36, RNF149, RNF2, RWDD2B, PSMC3, FBXL18, CBL, TBCEL, UBL4A, SIK1, KLHL38, LZTR1, TRAF7, STAMBP, RNF11, TRIM65, TRIM51, RAB40A, SOCS4, PPP1R11, FBXW12, FBXW9, MARCHF2, PSMB6, ERCC8, UBE2B, PDZRN4, MEX3D, PSMC2, TRIM13, TRIM41, LRSAM1, CCNF, TRIM42, MKRN3, MOCS3, FBXO39, FBXO22, USP13, RPS27A, UBL7, MEFV, UBASH3B, FBXO3, KBTBD3, GNB2, UBE2N, OTUB1, PSMA2, RNF44, RNF130, WDR82, UBE2I, VPS11, RNF25, PSMA3, DTX3L, ANAPC10, TRIM69, RWDD2A, ZER1, ZUP1, FBXL3, RNF151, PIAS1, POLK, CUL4A, UBE2H, TRIM9, TNFAIP1, FBXO28, UBR4, ZC3H12A, ANKZF1, CUL5, USP3, KEAP1, BTBD6, TRIM49B, RNF122, RFPL4A, UBE2L5, MAP3K1, COPS3, SOCS5, RBM44, KCTD2, TNFAIP3, ZC3H12D, TLE1, USP20, RNFT1, FBXO43, ASB1, TRAF3, TULP4, ATXN7, COMMD1, RNF19B, TRIM10, ZNF598, UCHL3, RFPL1, E4F1, TRIM48, ANKUB1, PRAMEF6, ASB5, TRIM5, FBXO27, ECPAS, ADRM1, RNF207, MKRN1, RNF215, RNF40, USP39, MNAT1, KLHL34, UBA6, NPLOC4, ARRDC2, USP34, PWP1, TRAF2, KLHL25, PLK1, KLHL18, RHOBTB1, DMRTA1, C10orf90, NEURL3, PELI3, KLHL33, SMU1, UBA5, WWP1, KLHL3, RBX1, TLE3, DCAF12, UBE2Q1, IKBKB, NEIL3, PRKN, CDK2, DDRGK1, TTC3, JADE2, TNIP1, FBXO36, KLHL20, PML, PLAA, FBXL7, KLHL21, USP24, CENPE, RNF146, ARRDC4, ENC1, SETDB1, SOCS6, KLHL15, RBBP4, EIF2AK4, NDFIP2, RANBP2, TRIM49D2, OTUD6A, TEX13A, TDRD3, RNF168, RING1, MKRN2, FBXO48, CMYA5, ANKRD60, USP36, TRIM25, ABTB3, UBXN2A, MGRN1, UBXN4, FBXO46, MARCHF3, USP49, WRNIP1, SKP1, SIAH3, DCAF16, FBXO7, NAE1, RNF212, COPS8, ANKFY1, FBXO4, DERL1, TRIM64, TRIM40, UBE2K, SKP2, FBXO17, PSMD6, KLHL4, DET1, UBA52, BAP1, ASB14, LATS2, SPRTN, MARCHF4, TRIM15, RNF6, TRIM75, RNF41, IRF2BP2, APPBP2, NEURL4, WDTC1, MDM2, UBA2, FBXL4, UBALD1, PSMB5, PSMC6, SPOPL, TNIP2, KLHL12, BRAP, MAGEA1, USP43, RNF214, NOSIP, DCAF4L2, UBA3, TRIM4, PSMD5, UHRF2, LATS1, FBXL15, DTX4, ZSWIM8, PSMG4, DTX1, FBXO42, PSMA5, PEX10, HERC5, DDI1, PRAME, RAB40AL, BTRC, PSMB1, PIAS3, RHBDD1, TRIM23, KCTD3, ASB2, CUL7, TRIM60, BIRC3, SIK3, RNF123, FANCL, BABAM2, ANAPC2, FBXO2, USP16, WDR48, ANKRD61, UBL4B, CRBN, RAD23A, PEX2, RNF186, RBBP7, LTN1, TRIM61, SOCS3, ITCH, RNF227, UBE2D4, KLHL27, YAP1, USP31, PSMD3, RNF19A, KCMF1, DCAF8L1, KCTD20, FBH1, ILRUN, PSMC1, ATXN7L2, PSMG2, ANAPC11, IVNS1ABP, XRCC4, UBALD2, RFFL, SDE2, ASB11, HERC6, CUL1, DCAF15, PARP10, PRKAA1, CDC20, RCHY1, TMEM129, PSMG3, MAGEB18, UBR1, UBE2O, TRIML2, UBE2R2, UBE2E1, LONRF2, RWDD3, PRKAA2, TDG, UBE2M, TRIM32, TRIM56, KLHL17, CDC34, TINCR, DCAF13, TRIM73, SPATS2, HECTD2, FEM1A, MARK2, FBXW2, RNF112, RNF39, TRIML1, TLE2, KLHL8, TNK1, DCUN1D5, NFATC2IP, ATXN7L3, RNF175, USP33, PAAF1, KCTD21, RNF24, SOCS2, FBXW10B, KLHDC2, PAFAH1B1, TRIM43B, UBE2S, MARK4, RNF187, NUP153, RHOBTB2, PCGF1, CDK5RAP3, MARCHF8, TRIM44, PIAS2, TRIM7, ARMC8, MEX3B, RNF121, TRIM35, HERC2, UFD1, TRPC4AP, TRIM34, ANAPC15, BTBD7, GPS1, UCHL1, RNF181, RC3H2, SUMO1, KCTD13, DCAF1, UCHL5, RWDD1, USP27X, KLHL30, NXF1, NUB1, UBXN7, KCTD17, MAGEC2, ERCC5, FBXO31, RBM10, PSME1, HLTF, SPSB2, USP1, USP5, SENP6, OTUB2, ZRANB2, OTUD6B, USP22, RNF5, PHIP, MID2, WSB1, AMFR, TRIM58, FBXL2, ZRANB3, USP32, BFAR, COBL, TXNL1, FBXO32, ZMYM3, LONRF1, BIRC6, HERC3, KHNYN, MIB1, SPSB3, SPATS2L, EGR2, COPS5, UBE2L6, TRAIP, UBE2J2, JOSD1, USP18, UBXN6, NGLY1, GLMN, ASB16, KLHDC10, SHKBP1, PSMB9, NEURL2, MPND, DCAF10, KDM2A, OTUD3, RWDD4, RNF144A, FBXW7, DCAF6, DCAF8L2, RNFT2, KBTBD4, RNF150, TRIM74, USP26, UBR3, USP47, TMUB1, TRIM24, UBE2G1, SENP1, COPS7B, RAD23B, UBE2Q2, HERC1, TRIM31, MTA1, PSMD13, ARK2C, FBXL22, TRIM46, USP15, RNF225, ASB9, UBE2L3, RAB40B, USP9X, GAN, UBE2G2, UBL3, UNKL, VHLL, CIAO1, CREBBP, RAD18, TRIM16, KLHL40, DCAF12L1, HYPK, BTBD9, RNF183, MAEA, BRCA1, RNF20, MAGEA6, USP46, TRIM22, BRWD1, RNF115, RC3H1, MARCHF10, PSMD1, LNX2, ATXN3L, CACYBP, PRPF19, KATNB1, USP37, UBE2E3, PSME4, UHRF1, NSMCE3, PSME3, PSMG1, RNF166, DCAF8, ZFAND3, UBAP1L, UBXN8, USP35, DCUN1D4, DZIP3, PSMD8, USP21, BRCC3, ASB8, RNF26, SIK2, SH3RF3, USP53, RCOR1, PSMA4, ZMYM2, RMND5B, UBFD1, G2E3, USP9Y, SNRNP25, PSMD2, TRIP12, IQUB, DPP9, TRIM59, FBXL19, RNF8, ASB15, KLHL22, SF3B3, PRPF8, FBXO41, FBXO44, PSMB3, UBLCP1, HERPUD1, KBTBD11, SACS, UIMC1, FBXO34, SPSB1, ZNRF2, TBCB, SIAH1, ZNF451, ZFAND2A, PSMF1, SENP5, HIPK2, RNF38, UBXN11, RNF152, ASB4, UBAP2, STAMBPL1, SENP2, RHBDD3, TRIM45, HEMK1, UFC1, SAE1, SH3RF2, CDC16, RMND5A, KLHL26, RNF212B, COPS7A, HACE1, KLHL32, TRIM72, TXNIP, KBTBD12, ASB17, USP48, UBE2NL, POMP, FBXO30, NSMCE2, CDC20B, SIAH2, TOPORS, KBTBD7, TRIM6, RNF113B, RNF145, ARRDC5, MARCHF9, IBTK, GRWD1, KBTBD2, HBS1L, OASL, RNF216, MAGEA2, PCGF6, NEURL1, ZBED1, KLHL28, FBXO16, TRIM37, FBXL6, AKIRIN1, WDR76, FBXO8, CDC26, NLE1, ECT2L, TOR1AIP2, LGALS3BP, RNF208, MAGEA12, REV1, NDFIP1, ANAPC4, KLHL9, FBXL17, ZYG11B, URM1, TRAF6, NHLRC1, TRIM3, FBXO15, UBE2Z, ZFAND6, HERC4, NACAD, FAU, TRIM26, KCTD10, RNF148, MAGED1, FBXO33, RFPL2, ANAPC5, DDA1, PSMD11, GID4, KLHL29, CHFR, TECR, HECTD1, FBXL14, SPSB4, ZSWIM2, TMEM183A, PSMC5, MINDY4, MDM4, SMARCAD1, ASB13, ASB7, KLHL31, POLI, PSME2, FBXO6, MYSM1, RNF4, TRIM39, MKLN1, AUP1, CPSF1, DAXX, KLF4, CAND2, ASB18, ZNRF4, RNF222, UFSP1, PSMA7, UBAC2, USP25, UBC, TRIM63, BTBD19, TRIM14, RFPL4B, RNF138, WDR53, BAG1, ATXN7L1, KLHL11, KBTBD8, ZFAND4, RNF10, CFAP410, ELOC, ZC3HC1, UFSP2, KLHL2, USP7, UBR7, MAGEF1, SENP8, ARIH2, FAAP20, RNF217, ARMC5, UBE2C, MARK3, BIRC2, TAF15, MUL1, PSMD9, DCAF7, FBXL16, TRIM52, SNRNP40, RNF17, CISH, CCIN, SELENOS, WDR26, USP17L2, FBXW5, SUMO4, DCAF17, USP4, USP2, NFE2L1, MINDY2, TRIM28, EED, KLHL5, ANAPC13, ELOA, KLHL41, TRIM8, ZCCHC12, N4BP2, MID1, MAGEA3, PROKR1, IKBKG, CBLC, SIVA1, KCTD11, UBA7, TRIP4, TRIM55, USP8, RNF223, FAF2, SLX4, SOCS7, DDB1, COPS6, ARIH1, TNIP3, RFWD3, RNF213, TRIM54, PELI1, PSMB4, UBQLN4, RCBTB2, TRIM11, TAB3, MYCBP2, UBE2QL1, RNF139, MARCHF6, SMURF2, CDC23, UBE3B, LRR1, FBXO10, SOCS1, CACUL1, USP10, UBE2V1, RNF224, UBE3A, PSMB10, NFX1, TRIM71, ANKIB1, FEM1B, RNF126, MYB, RNF32, FBXW10, TRAF3IP2, AMBRA1, CBLB, USP12, TBKBP1, KLHL35, PCMTD1, DCAF4L1, HUWE1, TRIM68, UBTD1, RNF182, PSMA1, YAF2, USP45, NEDD4L, ZFP91, BARD1, TRIM47, ANAPC7, DMRT3, RGS17, CUL9, KLHL14, TANK, RNF34, SVIP, MARCHF5, RLIM, IRF2BP1, USP40, FBXO24, IKBKE, FBXO11, ATF7IP, RAPSN, CUEDC1, ZNRF3, DESI1, OTUD7A, USP11, ZFAND5, PCGF5, PJA1, USP50, RYBP, STUB1, PSMB7, DCUN1D3, AREL1, VCPIP1, UBE2D1, PEX12, PSMB2, AKIRIN2, WDR59, HECTD4, USP54, RFPL3, RNF14, RCBTB1, SNRK, USP38, TRIM66, SUMO3, RNF220, RNF7, RAB40C, KBTBD13, NEURL1B, COPS2, CYLD, FBXW11, UNK, UBE2V2, FBXO38, KLHL6, ENTREP1, MAGEA11, ABTB2, YPEL5, BRSK2, TRIM62, USP19, SYVN1, PRAMEF15, BTBD3, TDP2, UBOX5, BTBD1, ISG15, AMN1, UBE4B, USP29, GMCL1, UBAP2L, ARRDC3, KCTD5, RBBP5, RNF43, RNF157, ZNRF1, RNF31, RNF113A, CDC27, FZR1, USP30, TRIM29, DERL2, TRIM2, PSMD12, NSMCE1, POC1B, RNF103, LNX1, ASB12, PCGF2, UBE2W, TRIM38, UFL1, MIB2, POLH, RHOBTB3, MAGEL2, FBXO21, FAN1, ZFAND2B, SPOP, ELOB, TNK2, TBK1, PSMA6, RBM5, DCAF12L2, CAPN15, IMPACT, DMRTA2, CUL2, FUS, NACA, FBXL20, FBXL8, RAG1, ANAPC1, SUMO2, KLHL13, PCMTD2, UBAC1, USPL1, MARCHF1, FEM1C, FBXO40, BTBD2, RNF125, MAGEA4, TRIM17, HECW2, BIRC7, DTL, MYLIP, VPS8, CBLL2, MEX3C, MINDY1, MEX3A, RNF128, PELI2, WDR5B, RFPL4AL1, WDR12, NXF2B, PJA2, ALG13, DDI2, UFM1, USP42, SKIC8, GID8, DCLRE1A, CUL4B, SQSTM1, BTBD10, ASCC2, RNF133, VHL, SENP7, RNF111, COP1, TRIM49, ARRDC1, ZC3H12B, CNOT4, PSMD14, TRAF4, IRF2BPL, N4BP1, KLHL24, UBE3D, DCST1, TSFM, RFC1, COBLL1, HERPUD2, FBXL12, SMN1, KLHDC1, OTUD1, KDM2B, PSMB11, ZC3H12C, PCGF3, HDAC6, RNF141, MINDY3, TRIM50, BAG2, UBE2F, PIAS4, GMCL2, TBL1X, NACA2, TRAF5, RNF13, RBBP6, DTX2, RANBP10, RIOK3, TRIM77, CDCA3, ABTB1, MARCHF7, KLHL1, RNF180, OTULIN, RANBP9, TRIM49C, PSMD4, TRIM33, UBXN1, UBL5, KCTD9, ASB10, OTUD4, ANKRD9, ANAPC16, UBE3C, TEX13D, TRIM43, SF3A1, TAB2, SMURF1, BMI1, ATXN3, UBQLN3, USP51, UBE2U, BAG6, CBLL1, KLHL42, XIAP, RNF167, BRSK1, UBXN2B, RNF135, FBXO25, MARCHF11, FBXO9, UBE2J1, ZRANB1, USP44, PSMA8, FBXW8, UBE2E2, NFXL1, UBE2A, DCUN1D2, DNAJB2, TRIM21, UBQLNL, TMUB2, TNRC6C, UBASH3A, TRIM67, DCUN1D1, KCTD6, FAF1, CUL3, PSMD7, KLHDC3, TRAF1, CGRRF1, CAND1, RBM6, FBXO45

Column: KAUP_A_2580035_SM2590.xlsx-Table_S1A_UPS-Unnamed_1
Genes (1181): ANAPC7, MKRN2, UBL5, ANKRD9, RPS27A, OASL, EGR2, RCBTB2, PSMB11, WWP1, FBXO41, RNF19B, SNRK, ZYG11A, PSMC3, UIMC1, MINDY1, UNKL, UBE3D, USP35, ARMC5, PSMA2, PIAS1, PRKAA2, PDZRN3, SPSB2, UBR1, WWP2, DCUN1D3, SIAH2, USP25, CDC27, UBE2NL, SKP2, RNF213, KCTD2, RNF220, NEURL1B, KBTBD7, OTUD6B, PSMA5, DCAF12L1, BRCC3, ANAPC15, DDA1, ECT2L, PSMD12, JOSD1, FBXL20, BTBD7, TRAF3IP2, TEX13C, MUL1, EIF2AK4, SMN1, FBXL12, ZRANB2, PSMD13, ANAPC5, TRIM47, CDC20, PSMD6, RAD23B, AKIRIN1, CCNF, FBXO30, FBXO25, ASB14, AUP1, KLHL3, WDR53, SENP5, CCIN, SENP6, ASB3, BTRC, PRAMEF15, UBLCP1, REV1, ABTB2, JADE2, DTL, TRIM4, WDR26, ANAPC16, SENP1, BTBD2, PPIL2, SMARCAD1, SF3B3, RNF7, PSMA6, KLHL11, TECR, TRIM64, FBXO46, TRIP4, SNRNP25, NLE1, ASB6, PJA1, SUMO3, BRAP, CHUK, ZC3HC1, STUB1, SPATS2, TLE2, RNF19A, MID1, UBXN6, ASB9, NEDD8, UBE2A, N4BP1, FUS, UBE2W, MEX3B, GNB2, RNF34, ZC3H12A, UBR3, RNF138, KLHDC3, IVNS1ABP, MAGEA3, UBXN11, TAB2, FBXO31, TRAF5, RNF148, GMCL1, USP28, TRAF1, FBXO34, LONRF1, KLHL42, ASPSCR1, ARRDC5, COBL, USP50, TLE1, SOCS4, ASB13, KHNYN, KCMF1, RNF175, SELENOS, DCAF12, RNF133, KLHL40, VPS41, PIAS2, PLAA, AMBRA1, AREL1, UBE2R2, MAGEA11, E4F1, RNF113A, TRIM45, ANAPC4, LRSAM1, DCAF4, TOPORS, UBE2O, BAP1, RHBDD1, TRAF7, DCAF13, SH3RF3, SOCS6, ASB1, ARIH1, WSB2, RNF8, BTBD10, VHLL, FBXW12, KLHL33, KLHL8, RAB40C, TBCB, SENP2, MAGEL2, HECTD3, PSME4, KLHL21, MARK4, TNK2, KBTBD12, ASB16, DCAF5, PSMB1, NHLRC1, LTN1, TMEM129, MARCHF5, CDC20B, BABAM2, FAF2, PCGF5, ANKUB1, KLHL30, USP19, TRIM5, ZER1, ADRM1, TSFM, RAD23A, TECRL, FBXW11, CDK5RAP3, MNAT1, HDAC6, PSMD2, KLHL27, RNF40, PSMB6, BTBD19, PSMB2, RNF10, PSMB3, ATXN7L3, RNF130, DCUN1D5, HACE1, YAP1, HERC3, RAPSN, KLHL34, FBXO15, UBE2L6, TRIM21, ZNRF2, USP5, UBQLN3, UBA6, RNF180, RBBP5, ZMYM3, FBXO32, USP18, RLIM, MDM2, UBE4A, DCAF11, FBXL2, SOCS3, C10orf90, PCGF6, CPSF1, CMYA5, USP6, RNF20, USP48, UBR4, ERCC8, TRIM43, KLHDC2, DCUN1D4, BTBD8, RNF151, USP53, SHPRH, PCGF2, CUL5, TRPC4AP, TRIM64B, NAE1, TRIM49C, CDC16, DCAF12L2, USP12, ASB2, FBXO27, ARMC8, UBAC1, KLHL41, KCTD13, PELI1, RNF167, PPP1R11, USP1, TXNL1, HECW2, SOCS5, KLHDC10, CBX4, ARRDC4, ENC1, MKRN3, HECW1, PSMC2, ZNF598, UBA7, MSL2, USP21, COPS2, TRIM25, TRIM48, USP26, RANBP9, CDC26, FBXL4, OTUD4, CUL7, DTX3L, ERCC6L, FAU, SHKBP1, DCAF4L1, SMU1, IKBKB, MYCBP2, CUL4A, TRIM50, UBQLNL, POC1B, RNF17, RBM10, TRIM28, NEDD4L, MARCHF6, KLHL2, KDM2B, FBXL22, TRIP12, FBXO40, DMRT3, UBE2U, FBXW10B, PSMG2, STAMBP, FBXW5, KLHL25, RNF4, SH3RF2, FAF1, TRIM72, RNF26, ATXN7, BRCA1, NEURL4, NSMCE2, USP22, SIK1, ZNRF3, RNF144B, UBTD2, UBE2V1, TRIM34, FBH1, TOR1AIP2, GLMN, RNF152, DPP9, RWDD2B, ZCCHC12, WDR82, DCAF16, CUL2, PEX2, USP47, ZNRF1, PSMD10, IRF2BPL, MYB, SENP3, SPATS2L, LNX2, FBXL17, RC3H2, RBX1, PSMG4, TAB3, ASB4, PSMB4, RWDD2A, LATS1, BTBD9, UBE2G1, COPS4, ASB5, NEURL1, DERL2, ASB17, RNF141, RWDD3, CISH, RNF168, HUWE1, TBCEL, KLHL29, UCHL1, UBE2D2, TRIM24, ALG13, SKP1, USP15, UBE2S, FAN1, ATXN7L2, KLF4, KLHL23, MARCHF11, KLHL20, HYPK, FBXO17, UBXN1, SACS, PAFAH1B1, UBE2Z, TMEM183A, RNF122, UFSP1, USP3, STAMBPL1, NACA2, TRIM31, USP16, KDM2A, PSMC5, SPSB4, RNF32, ARRDC1, TRAIP, RAB40AL, KEAP1, ARRDC2, BAG1, PSMA7, TULP4, COPS7B, PIAS3, ATF7IP, UBE2I, BIRC2, MAGEA1, UBC, PHIP, PSMD5, SMURF1, KLHL18, PSMC6, RNF166, USP30, FBXO7, KBTBD8, MARCHF2, WDTC1, TRIM66, UBE2L3, RNF224, TRIM41, SPSB3, YOD1, KLHL10, FBXO2, NOSIP, TRIM16, SPRTN, RBM5, CDC23, ARK2C, SENP7, ILRUN, TRIM27, TRIM64C, MAGEF1, NPLOC4, NXF2B, MARCHF7, USP31, NGLY1, USP51, FEM1B, KCTD3, UBE2Q2, DDB2, FBXO5, CDK2, ZYG11B, DERL1, UBE2Q1, SETDB1, SDE2, ASB11, CGRRF1, HERC5, UBAC2, TLE3, USP10, CYLD, MAGEA2, UBXN10, TRIM26, MAGEC2, MARCHF8, OTUD3, HERC1, RAB40B, UBXN4, BFAR, UBAP2, KBTBD4, WDR5, NFE2L1, CAND1, RHOBTB3, ZFAND2B, PSMG3, IKBKE, KCTD5, TRIM37, FBXO9, UBA2, USP17L2, UBXN7, FBXO8, HERC4, ASB8, UBALD2, LRR1, USP33, TRIM2, KLHDC1, IQUB, CBLL1, RBBP4, UBE2C, PAAF1, MAGEA4, TRIM35, PHRF1, MEFV, RNF13, IBTK, CHFR, ENTREP1, UBL4B, PRPF19, PSMG1, RGS17, SUMO2, BIRC7, KCTD6, TRIM59, HERPUD2, PCGF1, TINCR, HEMK1, DMRTA1, UBA3, ZUP1, RNF150, NACA, UHRF1, FBXL14, USP34, ZFAND6, UBFD1, HERC2, UBQLN1, RNF125, CACYBP, CIAO1, UBB, KBTBD6, USPL1, RHBDD3, BIRC6, RAB40A, IRF2BP1, RNFT1, MYSM1, RIOK3, RSPRY1, EED, MDM4, DTX1, UBALD1, ANKZF1, ZC3H12D, RMND5A, HLTF, TTC3, USP8, TRIM43B, KBTBD13, USP9Y, UFSP2, TRIM15, UCHL3, TRIM65, UBR5, XRCC4, UBE2QL1, UBXN2A, ZFAND2A, UFD1, COMMD1, PSMD1, POLH, USP37, UBASH3B, CUL3, BIRC3, DDB1, RAD18, LONRF3, LATS2, NEIL3, FBXO4, ANKRD60, PELI3, UCHL5, TRIML1, G2E3, SVIP, ATXN3, FBXL3, DMRTA2, COPS6, CACUL1, FBXW2, CDCA3, HECTD2, RNF223, RNF11, PSMC4, UBE2D4, NUP153, UBE2E2, UBE2T, DESI1, TRAF2, FBXO36, TRIM54, FBXL13, PSMD11, FBXL15, TRIM58, LNX1, RNF31, RYBP, OTUD7B, TRIM29, TRIM67, RBBP7, FBXO16, RCBTB1, RNF139, MIB1, RNF128, SF3A1, PSMD3, TRIM56, USP11, BMI1, UBQLN2, RCOR1, RNF38, TRIM49D2, GPS1, DCST1, RWDD4, CNOT4, TRIM6, UBE2L5, KCTD20, RNF135, KBTBD11, RNF212B, KLHL26, UBE2M, NEDD4, CBLB, RNF123, SUMO1, SOCS1, NFE2L2, NFATC2IP, UBE2F, ABTB3, FBXO24, SH3RF1, UBAP1L, WDR5B, FBXL6, TBL1X, USP14, PSME3, CBL, TRIM51, RNF24, UBA52, USP42, NDFIP2, LRRC41, OTUD1, USP38, HBS1L, SIAH1, UBAP2L, TRIML2, TRIM62, WDR59, CFAP410, RNF225, WDR48, KLHL1, DAXX, CENPE, PWP1, RFPL4AL1, HERC6, RNF186, MTA1, MARCHF10, BAG6, KLHL24, RNF103, COP1, NSFL1C, ASB18, RNF185, FBXO39, HIPK2, RFFL, SKIC8, TMUB2, POLK, MAEA, CUEDC2, TANK, PLK1, UBE2J1, USP2, TRIM52, KLHL38, UBE3B, ABTB1, RNF214, PSMB9, UBL3, SOCS7, TDRD3, KLHL28, RHOBTB1, RNF25, FBXW10, AMFR, TAF15, DTX4, RNFT2, ASCC2, TRIM32, ITCH, ZC3H12B, TRIM9, ASB10, MARK1, FEM1C, ZRANB3, NUB1, TRIM17, USP54, ARRDC3, SPOPL, KLHL7, ECPAS, TNFAIP3, PJA2, RWDD1, RNF208, UBE3A, KBTBD2, TNRC6C, PSMB10, RNF187, TRIM3, DCAF8L1, LZTR1, TRIM42, SAE1, MIB2, WDR12, RNF215, PRPF8, DCAF15, TRIM61, RHOBTB2, SPOP, MARCHF1, PRAME, RNF41, UBE2D1, PARP10, TDG, PRAMEF6, SIVA1, DDI2, OTUB2, ZSWIM8, BTBD1, ANKRD61, RFPL3, FBXO47, PSME2, FBXO44, PEX12, ERCC5, MAGEA12, KLHL32, KLHL12, BAG2, RFWD3, KLHL5, SIAH3, ZC3H12C, SOCS2, FBXL7, DCAF8L2, TRIM33, RNF114, FBXL19, UBASH3A, NSMCE3, SQSTM1, FBXW4, GID8, FBXO33, MAP3K1, MINDY4, TNFAIP1, UBR2, ZRANB1, CAPN15, GID4, FBXO6, RANBP2, UBA1, VCPIP1, KLHL17, KLHL36, RNF39, DNAJB2, FBXO10, TRIM69, TRIM77, FBXW9, GRWD1, TNIP2, UBE2V2, RNF5, TRIM49, KLHL22, SMURF2, ZFAND3, USP32, TNIP3, PRKN, GAN, UBQLN4, DCAF7, MARCHF3, USP27X, MINDY2, TRIM11, MIDN, UHRF2, RFPL4B, NACAD, TMUB1, MARK3, TBK1, ZMYM2, FBXO38, TRIM38, POMP, LGALS3BP, KLHL13, SPSB1, SUMO4, PCGF3, PSMB5, OSTM1, KCTD21, RNF183, FBXL16, TRIM60, UBE2H, RNF216, BARD1, RFPL2, ANAPC2, ZFAND5, IMPACT, UBE3C, UBL7, UBOX5, CBLL2, TEX13A, TRIM7, JOSD2, MYLIP, ANKFY1, ARIH2, DCAF17, SIK3, ANAPC10, WDR76, MKLN1, RNF14, MAGEB18, RFPL4A, USP36, CCNB1IP1, ANKIB1, USP20, TRIM23, RNF6, USP40, RNF169, DCAF4L2, NDFIP1, TXNIP, UBE2K, MINDY3, RNF121, FBXO28, TRIM36, ANAPC1, IKBKG, PSMA1, TRIM68, USP9X, RING1, UBXN8, UFM1, RBBP6, PSMA3, CBLC, TNK1, USP43, PSMA8, UBE2B, HERPUD1, SENP8, VPS8, USP24, DDI1, UBXN2B, MEX3A, PSMD7, UBE2N, COPS8, ANAPC11, RNF170, WDSUB1, MARCHF4, HECTD4, RNF115, BRWD1, PSMD14, KLHL9, ELOC, KLHL14, DCAF1, MGRN1, RNF212, RNF149, RCHY1, FZR1, PELI2, GMCL2, RNF182, RNF181, TRIM46, NFXL1, KATNB1, IRF2BP2, UBE2E3, PSMD4, ZNRF4, MARK2, UBE2G2, UFC1, TBKBP1, FBXL5, TRIM22, USP13, RBM44, DDRGK1, KCTD17, ZSWIM2, DET1, USP46, COPS5, PIAS4, TRAF4, TRIM71, SHARPIN, MEX3C, DCUN1D1, RNF207, UNK, USP45, APPBP2, OBI1, ISG15, UFL1, CREBBP, PRKAA1, VPS11, URM1, TBCE, RNF157, RNF111, MEX3D, ZNF451, PSMB8, ATXN7L1, OTUD6A, CAND2, RNF222, RFPL1, KLHL4, ATXN3L, POLI, CDC34, TEX13D, TRAF6, TDP2, RNF2, DCAF8, FBXO43, DCAF6, CUL4B, DCUN1D2, N4BP2, TRIM39, OTULIN, FBXO21, OTUD5, UBE2D3, MAGED1, AMN1, MKRN1, FAAP20, UBE4B, RNF112, UBTD1, PSME1, TRIM14, PSMC1, MAGEA6, PSMF1, ASB15, FBXO42, KCTD10, BRSK2, RNF43, FBXO11, NXF1, COPS7A, MARCHF9, OTUD7A, TRIM74, RFC1, RNF144A, KLHL15, FEM1A, NSMCE1, KBTBD3, KCTD9, WRNIP1, DCLRE1A, TRIM44, RBM6, BRSK1, MOCS3, XIAP, SIK2, FBXO3, YAF2, FBXO45, DHX57, KLHL35, RBCK1, NEURL3, TRIM55, DTX2, ASB7, VCP, FBXO48, TRIM75, KLHL31, RANBP10, ZBED1, LONRF2, PSMA4, HECTD1, USP44, ASB12, KLHL6, DZIP3, USP49, FBXL8, PSMB7, TRIM40, FANCL, NEURL2, RC3H1, FBXO22, COPS3, FBXW8, ANAPC13, MID2, RNF146, SEM1, EWSR1, UBL4A, PCMTD2, USP7, BTBD6, PSMD9, UBE2J2, RNF145, PML, RNF44, TRIM10, PCMTD1, VHL, MPND, RMND5B, ZFAND4, PDZRN4, FBXW7, USP39, TRIM13, USP4, OTUB1, AKIRIN2, TNIP1, WSB1, ZFP91, CRBN, CUL9, COBLL1, DCAF10, DTX3, BTBD3, NFX1, PROKR1, RAG1, CUEDC1, PEX10, RNF113B, UBA5, SNRNP40, SYVN1, UBR7, KCTD11, ELOA, UBE2E1, PSMD8, TRIM49B, FBXL18, TRAF3, TRIM73, YPEL5, RNF126, SLX4, TRIM8, RNF217, CUL1, ELOB, USP29, TRIM63

Column: KAUP_A_2580035_SM2590.xlsx-Table_S1B_ALP-Table_S1B_Summary_of_expression_characteristics_of_ALP_genes
Genes (828): MFN2, GM2A, IKBKG, CTSF, TSC1, MTMR14, RETREG3, SIAE, BNIP1, MAP2K1, ERN1, DPP7, SREBF1, TANK, ARSA, TRIB3, GNAI3, ATG2A, ATL3, DEPTOR, SRC, MAP2K2, VAMP3, BRSK1, RNF166, GRN, ABHD6, CCL2, STX8, BORCS6, LEP, HMGB1, DAPK2, RNF2, SBF2, TRIM28, WHAMM, LAMTOR5, UCHL1, YWHAZ, RELB, NR1H4, NUPR1, ATG2B, STBD1, UBE2G2, NRBF2, NCOA4, ATP6V1A, PRKCQ, VAC14, ACBD5, HK2, SNX7, LGALS8, CTSZ, SNCAIP, SNX14, C19orf12, IL6, TBC1D15, CTSB, FOXO3, ATP6V1C2, SPATA18, IFI30, VPS41, SEC24B, PRKAR1B, RAB29, CCDC88A, STS, YY1, RUBCN, DDB1, CAMKK2, TRAPPC8, RRAGA, BORCS7, VTI1A, MAPK3, BCL2L11, TMEM106B, STK3, HSP90AA1, OPTN, SLC38A9, FOXK1, FOSL2, PINK1, FUCA2, NAP1L1, PIK3C3, RIPK3, ITPR1, LAPTM4B, BAG3, DAPK1, STX6, WDR81, VCP, IFNG, ULK3, HTR2B, PI4KB, CD84, MAPK14, TPT1, RAB2A, KLHL22, YOD1, SIRT2, ULK1, NAGLU, EIF2S1, ACP5, MCOLN1, CDKN1B, CASTOR1, NEU4, PLBD1, MAP1LC3B, VPS37D, SCOC, SEC24C, CCNB1, CHIT1, MIOS, GGH, NFKB1, GALNS, BAD, RAB21, CTTN, EXOC6B, TPP1, LPIN1, MAP1S, GNS, RAB4A, SHOC2, VDAC1, RICTOR, LGMN, HPSE, MYCBP2, HERC1, SAR1A, WASHC1, NFKB2, PPP1R13L, ERBB2, WDR91, CHMP4A, RAB5A, SKP2, GOLGA2, LITAF, GPLD1, ATP6V1F, PCYOX1, IRS1, PRKACB, MFN1, RELA, GJA1, FKBP8, PRKACA, MTDH, INPP5E, HSPB8, GAA, GABARAPL1, RAB23, NEDD4L, ATP6V1B2, ATP6V1G2, PLD1, RNF152, RAB26, CCZ1, NAA10, USP9X, CAB39, IRGM, VPS39, STAT6, BIRC6, NIPSNAP2, HS1BP3, NAAA, PLEKHM1, USP35, HYAL1, GBA1, PIK3R1, JMY, SEC31B, MAP1LC3C, TRIM8, FUS, TFEB, CHUK, RHEB, ATP6V0D2, OPA1, CHMP2B, HYAL2, TBK1, SESN1, WDR41, KIF5B, CPTP, STX17, CLEC16A, RUFY4, CDK5R1, PLA2G4E, SNX4, NEDD4, SYNPO2, STK4, EZH2, VAPA, SUPT20H, LMNB1, SPHK2, FOXK2, LAMTOR1, HDAC6, FOXO1, TELO2, CHMP1B, ASAH1, PRKACG, SEH1L, DAXX, NEU1, USP10, MAPKAPK3, MAP1LC3A, GLA, ATP6V1D, GPSM1, VAPB, PARK7, PMAIP1, CTSC, MTMR3, UBE2L3, VPS37B, PLD3, TP73, STAT3, OSBPL1A, EEF1A1, RGS19, NFE2L2, PHF23, LAMP1, ZFYVE26, EEF1A2, TRIM13, TBC1D17, NPRL3, ATP6V1E1, TPCN1, PJVK, PEG3, ARSB, VAMP2, BCAS3, VPS33A, TNFAIP3, RAB39B, AGA, TCF7L2, PRKAB1, RAB9A, BORCS5, CUL3, JUN, ATP6V0A4, EIF2AK2, HSPA1A, ACP2, PARL, DRD2, EIF4G1, UFM1, MAPKAP1, TICAM1, VPS4A, BIRC5, SIK2, PLA2G5, PPP2CA, UBE2N, LARS1, GSK3B, MAPK1, VPS11, HUNK, FBXW5, EHMT2, TSG101, DRAM2, RNF41, CUL4A, DEPDC5, MON1B, MARK4, SPP1, ZKSCAN3, PHAF1, NPC1, ATF5, UVRAG, MARK2, SEC24D, DRD3, BSG, RBX1, IL4, MAPKAPK2, MLST8, PLA2G10, EIF2AK4, STAT1, EGFR, GFAP, ATP6V1G3, IDS, PIK3R4, ATP6V0A1, MAPK8IP1, ATP6V1H, ACIN1, BCLAF1, TREM2, RAB7A, VPS37A, DCAF12, IGFBP3, PTPN2, UBA5, STIP1, GORASP2, MAGEA6, ST13, EMC6, CHMP4B, ATG4D, C9orf72, VPS4B, UFL1, ATP5IF1, CTBS, QSOX1, ARFIP2, USP30, VPS16, MAN2B1, ATP6V0C, RAB1A, PRTN3, TTI1, WAC, MCOLN3, EXOC8, SNX18, HGSNAT, PRKAB2, CDK1, DDX5, TRIM16, TOM1, BECN1, HSPA8, LAMP2, BMF, FIG4, PRKAG2, ZFYVE1, PTPN22, HMOX1, RAB17, AUP1, SMURF1, ATAD3A, NBR1, TOLLIP, RACK1, SMPD1, TRIM65, EVA1A, RETREG1, NLRX1, MON1A, WIPI2, GABARAP, EXOC3, RAB12, EXOC4, ATG4C, IL10, ACP3, PRKCI, CTSO, ATG9A, CHMP4C, PLBD2, PIKFYVE, MTMR4, SEC13, CTSA, TRAPPC13, CALCOCO2, LRRK1, PIK3CB, ATF4, TMEM175, DDRGK1, USP33, ARL8A, TLR4, RAB24, UBXN6, ATG10, VTI1B, ADRB2, BORCS8, MAPK15, ATXN3, AMBRA1, DCN, FEZ1, MAN2B2, PTK2, TSC2, LRSAM1, ATG16L1, ATG101, USP15, LRRK2, STX7, SIRT1, BNIP3, CHMP2A, REL, UMAD1, CSNK1D, ATG13, NOD2, VAMP7, PRKAR2A, RAB7B, MAPK8, GABARAPL2, HTRA2, DAPK3, TFE3, NRAS, BRSK2, ATG14, VAMP8, ARSG, BECN2, ATG16L2, PML, CCNE1, WDR45, CDK5, GATA4, PLA2G15, VPS28, CCZ1B, VMP1, IRS2, DPP4, MYO6, SPNS1, ATG4A, IL17A, SEC24A, USP13, WIPI1, MID2, TP53BP2, USP22, SZT2, PGK1, EP300, NFKBIB, CHMP7, GRAMD1A, PRKD1, VPS36, YWHAE, STING1, GALC, RILP, WWTR1, RAB32, RPTOR, TECPR2, TRAPPC4, IFT88, RAB1B, SH3BP4, TRIM5, SEC23A, CHMP6, STK38, PHLPP1, PGAM5, KAT8, SLC25A4, CSNK1A1, PRKAG3, DNM2, CHMP5, CHMP1A, FKBP5, WDFY3, RABGEF1, INS, CALM1, HEXB, DNASE2B, RAB39A, HAX1, IGF1R, PPARGC1A, PIK3R2, CIP2A, CLU, CTSD, PEX5, RRAGC, SKP1, ATP6V0B, YAP1, RIGI, FEZ2, RNF5, TBC1D2, ATP6AP1, HYAL3, FOSB, CTSK, CTSW, BIRC2, CSNK2A1, TAB3, MARCHF5, KDR, ARSD, USP36, TOMM7, CSNK2A2, TUFM, AKT1S1, PPT2, PIK3CA, PRKAA2, ABHD5, AKT1, SH3GLB1, GATA1, CFLAR, HSPA1B, GSK3A, TBC1D5, LAMTOR3, AZI2, ITFG2, TRAPPC5, HIF1A, LAMTOR4, FYCO1, FNIP1, IGF2BP1, GLB1, MTMR8, CTSH, BAG1, HAP1, TRIM17, ATP6V1B1, TRAPPC3, MUL1, E2F1, PAQR3, EPG5, USP14, SAR1B, SIAH1, CLCN7, PI4K2A, SMCR8, CHMP3, EXOC1, SESN3, SAMTOR, CTSS, LEPR, TRAPPC12, DAGLB, ATG4B, CSNK2B, DNAJB1, KICS2, PDPK1, PIK3CD, ATP6V0D1, GPR137B, UBE2D2, YKT6, NFKBIA, EXOC6, IGBP1, TRAF2, CALCOCO1, GUSB, PON2, SGSH, SEC23IP, CUL4B, WDR24, MANBA, DRAM1, CEBPB, RAB11A, IRS4, KIF1B, RIPK1, KLHL20, EXOC5, RAB5B, KPTN, STRADA, UBAP1, SESN2, STUB1, TAX1BP1, FUCA1, ACP4, NPRL2, SEC31A, TMEM150B, DNASE2, ATP6V0E2, YWHAG, MCL1, ATF6, IFT20, PLEKHM2, ULK2, EI24, DAP, RAC1, C1QBP, LACRT, PIP5K1B, WDR59, RUFY3, RAB8B, MVB12A, SLC25A5, MTMR9, NIPSNAP1, ATG3, SOX2, RNF185, SYT11, SNAP29, NUFIP1, CUL1, PRKN, ATP6V0E1, RRAGD, ATP6V1G1, IRF8, TECPR1, CDK5RAP3, FOS, IL13, IDUA, PROM1, ATL2, FBXW7, CTNNB1, CAMK1, LRPPRC, RAB33B, PRKAA1, PTEN, PRDX6, ATP6V0A2, BCL2L13, PHB2, ATP6AP2, SREBF2, EIF2AK3, IL17RB, HTT, EXOC2, TXNDC5, NOX4, RETREG2, BNIP3L, CASTOR2, STK11, HEXA, ATG7, TBC1D25, GLI1, PRKAR1A, SQSTM1, STX12, CISD2, TPCN2, IMMT, KEAP1, PRKAR2B, TAB2, HRAS, USP8, VPS13D, PDCD6IP, PRKCD, MAGEA3, KXD1, TIGAR, IKBKB, MTOR, TP53, ATG9B, TRAPPC11, LAMP3, TMEM41B, ATM, SPG11, ARIH1, KRAS, TRAPPC1, BLOC1S1, FUNDC1, PRKAG1, NAGA, ATP6V1C1, PPP2R2A, KDM4A, RB1CC1, RRAGB, DDIT4, EXOC7, RAF1, UFC1, CCPG1, LIPA, RMC1, TMEM59, SEC23B, HUWE1, MVB12B, KAT5, RALB, VPS37C, FBXO7, ATG12, NOD1, TSPO, MAP3K7, PLAA, SAMM50, CTSG, ATG5, TP53INP2, IGF1, VPS18, CAPZB, ATP13A2, IFI16, TRIM21, SNAPIN, CTSL, MEFV, TMEM74, TRIM23, BCL2, CTSV, RUBCNL, DDIT3, IL10RA, ELAVL1, PYGB, TBC1D14, FOSL1, TP63, EXOC1L, CLN3, SEC62, PPT1, SIRT6, RNF216, WDR45B, LAMTOR2, OGT, AURKA, BLOC1S2, TEX264, TRAF6, TCIRG1, UBE2D3, ATP6V1E2, ARL8B, PICALM, FLCN, RAB4B, PEA15, PACS2, RTN3, RAB9B, FNBP1L, DNM1L, GLUD1
